Paper: PMC3720866
Gene lists read by software from the paper's tables and supplementary files (Rummagene). Names were converted to human gene symbols, whatever the organism studied; row order is not kept.

Column: pone.0069079.pdf-6-Gene_symbol
Genes (22): SPARC, NR4A2, MET, TMEM198, GJA1, ECHDC1, MMP1, TMEM263, DHRS2, CPLX1, TAF9, MYO10, MT1G, FOXG1, CYP51A1, CHAC2, PLEKHA5, SYP, CGA, TNFSF18, DNAJB4, NLK
